Paper: PMC8327216
Gene lists read by software from the paper's tables and supplementary files (Rummagene). Names were converted to human gene symbols, whatever the organism studied; row order is not kept.

Column: Data_Sheet_1.xlsx-table_S1_Immune_Genes-Table_S1_2483_Immune_genes_from_the_ImmPort_database
Caption: Analysis Portal (ImmPort) database2, we downloaded complete gene names directly, totaling 2483 immune-related genes (**Supplementary Table 1**)  Click here for additional data file
Genes (1375): A2M, ABCC4, ACKR1, ACKR2, ACKR3, ACKR4, ACO1, ACTA1, ACTG1, ACVR1B, ACVR1C, ACVR2A, ACVR2B, ACVRL1, ADA2, ADAR, ADCYAP1R1, ADIPOQ, ADIPOR1, ADIPOR2, ADM, ADM2, ADRB1, ADRB2, ADRM1, AEN, AGER, AGRP, AGT, AGTR1, AGTR2, AHNAK, AIMP1, AKT1, AKT2, AKT3, ALB, AMBN, AMELX, AMH, AMHR2, ANGPT1, ANGPT4, ANGPTL1, ANGPTL2, ANGPTL3, ANGPTL4, ANGPTL5, ANGPTL6, ANGPTL7, ANOS1, ANXA6, AP3B1, APLN, APLNR, APOBEC3A, APOBEC3C, APOBEC3F, APOBEC3G, APOBEC3H, APOD, APOH, APOM, AQP9, AR, ARAF, AREG, ARG2, ARRB1, ARTN, AVP, AVPR1A, AVPR1B, AVPR2, AZGP1, AZU1, B2M, BACH2, BCL10, BCL3, BDNF, BECN1, BID, BIRC5, BLNK, BMP1, BMP10, BMP15, BMP2, BMP3, BMP4, BMP5, BMP6, BMP7, BMP8A, BMP8B, BMPR1A, BMPR1B, BMPR2, BPHL, BPI, BPIFA1, BPIFA2, BPIFA3, BPIFB1, BPIFB2, BPIFB3, BPIFB4, BPIFB6, BPIFC, BRAF, BRD8, BST2, BTC, BTK, C3, C3AR1, C5, C5AR1, C5AR2, C8G, CACYBP, CALCA, CALCB, CALCR, CALCRL, CALR, CAMP, CANX, CARD11, CASP3, CAT, CBL, CBLB, CBLC, CCK, CCL1, CCL11, CCL13, CCL14, CCL15, CCL16, CCL17, CCL18, CCL19, CCL2, CCL20, CCL21, CCL22, CCL23, CCL24, CCL25, CCL26, CCL27, CCL28, CCL3, CCL3L1, CCL3L3, CCL4, CCL4L1, CCL4L2, CCL5, CCL7, CCL8, CCN1, CCN2, CCN3, CCR1, CCR10, CCR3, CCR4, CCR5, CCR6, CCR7, CCR8, CCR9, CCRL2, CD14, CD19, CD1A, CD1B, CD1C, CD1D, CD1E, CD209, CD22, CD244, CD247, CD28, CD320, CD3D, CD3E, CD3G, CD4, CD40, CD40LG, CD48, CD70, CD72, CD74, CD79A, CD79B, CD81, CD86, CD8A, CD8B, CDC42, CDH1, CDK4, CDNF, CELA1, CER1, CETP, CGA, CGB1, CGB2, CGB3, CGB5, CGB7, CGB8, CHGA, CHGB, CHIT1, CHP1, CHP2, CHUK, CIITA, CKLF, CLCF1, CLDN4, CLEC11A, CLEC4M, CMA1, CMKLR1, CMTM1, CMTM2, CMTM3, CMTM4, CMTM5, CMTM6, CMTM7, CMTM8, CNTF, CNTFR, COLEC10, COLEC12, CORT, CR2, CRABP1, CRABP2, CREB1, CRH, CRHR1, CRHR2, CRIM1, CRIPTO, CRIPTO3, CRLF1, CRLF2, CRLF3, CRP, CSF1, CSF1R, CSF2, CSF2RA, CSF2RB, CSF3, CSF3R, CSH1, CSH2, CSHL1, CSK, CSPG5, CSRP1, CST4, CTF1, CTLA4, CTSB, CTSE, CTSG, CTSL, CTSS, CX3CL1, CX3CR1, CXCL1, CXCL10, CXCL11, CXCL12, CXCL13, CXCL14, CXCL16, CXCL17, CXCL2, CXCL3, CXCL5, CXCL6, CXCL8, CXCL9, CXCR1, CXCR2, CXCR3, CXCR4, CXCR5, CXCR6, CYBB, CYLD, CYSLTR1, CYSLTR2, DAXX, DCD, DCK, DDX17, DEFA1, DEFA1B, DEFA3, DEFA4, DEFA5, DEFA6, DEFB1, DEFB103A, DEFB103B, DEFB104A, DEFB104B, DEFB105A, DEFB105B, DEFB106A, DEFB106B, DEFB107A, DEFB107B, DEFB108B, DEFB110, DEFB112, DEFB113, DEFB114, DEFB115, DEFB116, DEFB118, DEFB119, DEFB121, DEFB123, DEFB124, DEFB125, DEFB126, DEFB127, DEFB128, DEFB129, DEFB130A, DEFB130B, DEFB131A, DEFB131B, DEFB132, DEFB134, DEFB135, DEFB136, DEFB4A, DEFB4B, DES, DHX58, DKK1, DLL4, DMBT1, DUOX1, DUOX2, EBI3, ECD, ECPAS, EDN1, EDN2, EDN3, EDNRA, EDNRB, EED, EGF, EGFR, EIF2AK2, ELANE, ELAVL1, ELN, ENDOU, ENG, EPGN, EPO, EPOR, EPPIN, ERAP1, ERAP2, EREG, ESM1, ESR1, ESR2, ESRRA, ESRRB, ESRRG, F2R, F2RL1, FABP12, FABP2, FABP3, FABP4, FABP5, FABP6, FABP7, FABP9, FAM3B, FAM3C, FAM3D, FAS, FASLG, FCER1G, FCGR2B, FCGR3A, FCGR3B, FCGRT, FCN2, FGA, FGF1, FGF10, FGF11, FGF12, FGF13, FGF14, FGF16, FGF17, FGF18, FGF19, FGF2, FGF20, FGF21, FGF22, FGF23, FGF3, FGF4, FGF5, FGF6, FGF7, FGF8, FGF9, FGFR1, FGFR2, FGFR3, FGFR4, FGFRL1, FGR, FIGNL2, FLT1, FLT3, FLT3LG, FLT4, FOS, FPR1, FPR2, FSHB, FSHR, FURIN, FYN, GAL, GALP, GALR2, GALR3, GAST, GBP2, GCG, GCGR, GDF1, GDF10, GDF11, GDF15, GDF2, GDF3, GDF5, GDF6, GDF7, GDF9, GDNF, GFAP, GH1, GH2, GHR, GHRH, GHRHR, GHRL, GHSR, GIP, GIPR, GKN1, GLP1R, GLP2R, GMFB, GMFG, GNAI1, GNLY, GNRH1, GNRH2, GNRHR, GPER1, GPHA2, GPHB5, GPI, GPR17, GPR32, GPR33, GRAP2, GRB2, GREM1, GREM2, GRK2, GRN, GRP, GSK3B, GUCA2A, GZMB, HAMP, HBEGF, HCK, HCST, HDAC1, HDGF, HDGFL3, HFE, HGF, HJV, HLA-A, HLA-B, HLA-C, HLA-DMA, HLA-DMB, HLA-DOA, HLA-DOB, HLA-DPA1, HLA-DPB1, HLA-DQA1, HLA-DQA2, HLA-DQB1, HLA-DRA, HLA-DRB1, HLA-DRB3, HLA-DRB4, HLA-DRB5, HLA-E, HLA-F, HLA-G, HMGB1, HMOX1, HNF4A, HNF4G, HRAS, HRG, HSP90AA1, HSP90AB1, HSPA1A, HSPA1B, HSPA1L, HSPA2, HSPA4, HSPA5, HSPA6, HSPA8, HTN1, HTN3, HTR1A, HTR3A, HTR3B, HTR3C, HTR3D, HTR3E, IAPP, ICAM1, ICAM2, ICOS, IDO1, IFI30, IFIH1, IFITM1, IFNA1, IFNA10, IFNA13, IFNA14, IFNA16, IFNA17, IFNA2, IFNA21, IFNA4, IFNA5, IFNA6, IFNA7, IFNA8, IFNAR1, IFNAR2, IFNB1, IFNE, IFNG, IFNGR1, IFNGR2, IFNK, IFNL1, IFNL2, IFNL3, IFNLR1, IFNW1, IGF1, IGF1R, IGF2, IGF2R, IGH, IGK, IGL, IKBKB, IKBKE, IKBKG, IL10, IL10RA, IL10RB, IL11, IL11RA, IL12A, IL12B, IL12RB1, IL12RB2, IL13, IL13RA1, IL13RA2, IL15, IL15RA, IL16, IL17A, IL17B, IL17C, IL17D, IL17F, IL17RA, IL17RB, IL17RC, IL17RD, IL17RE, IL18, IL18R1, IL18RAP, IL19, IL1A, IL1B, IL1R1, IL1R2, IL1RAP, IL1RN, IL2, IL20, IL20RA, IL20RB, IL21, IL21R, IL22, IL22RA1, IL22RA2, IL23A, IL23R, IL24, IL25, IL26, IL27, IL27RA, IL2RA, IL2RB, IL2RG, IL3, IL31, IL31RA, IL32, IL33, IL33R, IL34, IL36A, IL36B, IL36G, IL36R, IL36RN, IL37, IL38, IL3RA, IL4, IL4R, IL5, IL5RA, IL6, IL6R, IL6ST, IL7, IL7R, IL9, IL9R, ILK, INHA, INHBA, INHBB, INHBC, INHBE, INPP5D, INS, INS-IGF2, INSL3, INSL4, INSL5, INSL6, INSR, IREB2, IRF1, IRF3, IRF5, IRF7, IRF9, ISG15, ISG20, ISG20L2, ITGAL, ITGAV, ITGB2, ITK, JAG1, JAG2, JAK1, JAK2, JUN, JUND, KCNH2, KDR, KIR2DL1, KIR2DL2, KIR2DL3, KIR2DL4, KIR2DL5A, KIR2DS1, KIR2DS3, KIR2DS4, KIR2DS5, KIR3DL1, KIR3DL2, KIR3DL3, KITLG, KL, KLKB1, KLRC1, KLRC2, KLRC3, KLRC4, KLRD1, KLRK1, KNG1, KRAS, LACRT, LALBA, LANCL1, LAT, LBP, LCK, LCN1, LCN10, LCN12, LCN15, LCN2, LCN6, LCN8, LCN9, LCNL1, LCP2, LEAP2, LECT2, LEFTY1, LEFTY2, LEP, LEPR, LGMN, LGR4, LGR5, LGR6, LHB, LHCGR, LIF, LIFR, LILRB3, LIMS1, LMBR1, LMBR1L, LOC102723407, LOC102724971, LPA, LRP1, LRSAM1, LTA, LTB, LTB4R, LTB4R2, LTBP1, LTBP2, LTBP3, LTBP4, LTBR, LTF, LYN, LYZ, MALT1, MANF, MAP2K1, MAP2K2, MAP3K14, MAP3K8, MAPK1, MAPK14, MAPK3, MAPK8, MAPT, MARCO, MASP1, MASP2, MAVS, MBL2, MC1R, MC2R, MC3R, MC4R, MCHR1, MCHR2, MDK, MET, MIA, MICA, MICB, MIF, MLN, MLNR, MMP12, MMP9, MPL, MPO, MR1, MSR1, MSTN, MTNR1A, MTNR1B, MUC4, MUC5AC, MX1, MX2, MYDGF, NAMPT, NCK1, NCK2, NCOR2, NCR1, NCR2, NCR3, NDP, NDRG1, NEDD4, NENF, NEO1, NFAT5, NFATC1, NFATC2, NFATC3, NFATC4, NFKB1, NFKBIA, NFKBIB, NFKBIE, NFKBIZ, NFYA, NFYB, NFYC, NGF, NGFR, NLRX1, NMB, NMBR, NOD1, NOD2, NODAL, NOS1, NOS2, NOX1, NOX3, NOX4, NOX5, NPFF, NPPA, NPPB, NPPC, NPR1, NPR3, NPY, NR0B1, NR0B2, NR1D1, NR1D2, NR1H2, NR1H3, NR1H4, NR1I2, NR1I3, NR2C1, NR2C2, NR2E1, NR2E3, NR2F1, NR2F2, NR2F6, NR3C1, NR3C2, NR4A1, NR4A2, NR4A3, NR5A1, NR5A2, NR6A1, NRAS, NRG1, NRG2, NRG3, NRG4, NRP1, NRP2, NRTN, NTF3, NTF4, NTS, NUDT6, OAS1, OASL, OBP2A, OBP2B, OGFR, OGN, OLR1, OPRD1, OPRK1, OPRL1, OPRM1, ORM1, ORM2, OSGIN1, OSM, OSMR, OSTN, OXT, OXTR, PAEP, PAK1, PAK2, PAK3, PAK4, PAK5, PAK6, PCSK1, PCSK2, PDCD1, PDF, PDGFA, PDGFB, PDGFC, PDGFD, PDGFRA, PDGFRB, PDGFRL, PDIA2, PDIA3, PDK1, PDYN, PENK, PF4, PF4V1, PGC, PGF, PGLYRP1, PGLYRP2, PGLYRP3, PGLYRP4, PGR, PGRMC2, PI15, PI3, PIK3CA, PIK3CB, PIK3CD, PIK3CG, PIK3R1, PIK3R2, PIK3R3, PIK3R5, PLA2G2A, PLAAT4, PLAU, PLAUR, PLCG1, PLCG2, PLSCR1, PLTP, PLXNA1, PLXNA2, PLXNA3, PLXNA4, PLXNB1, PLXNB2, PLXNB3, PLXNC1, PLXND1, PMCH, PML, PMP2, PNOC, POMC, PPARA, PPARD, PPARG, PPBP, PPIA, PPP3CA, PPP3CB, PPP3CC, PPP3R1, PPP3R2, PPP4C, PPY, PRDX1, PRDX2, PRF1, PRKCA, PRKCB, PRKCG, PRKCQ, PRL, PRLH, PRLHR, PRLR, PROC, PROCR, PROK1, PROK2, PRTN3, PSMB8, PSMC1, PSMC2, PSMC3, PSMC4, PSMC5, PSMC6, PSMD1, PSMD10, PSMD11, PSMD13, PSMD14, PSMD2, PSMD3, PSMD4, PSMD5, PSMD6, PSMD7, PSMD8, PSME1, PSME2, PSME3, PSPN, PTAFR, PTGDR, PTGDR2, PTGDS, PTGER1, PTGER2, PTGER3, PTGER4, PTGFR, PTGS2, PTH, PTH1R, PTH2, PTH2R, PTHLH, PTK2, PTK2B, PTN, PTPN11, PTPN6, PTPRC, PTX3, PYY, QRFP, R3HDML, RABEP1, RABEP2, RAC1, RAC2, RAC3, RAET1E, RAET1G, RAET1L, RAF1, RARA, RARB, RARG, RASGRP1, RASGRP3, RBP1, RBP2, RBP4, RBP5, RBP7, REG1A, REG3G, RELA, RELB, RETN, RETNLB, RFX5, RFXANK, RFXAP, RHOA, RIGI, RLN1, RLN2, RLN3, RNASE2, RNASE3, RNASE7, RNASEL, ROBO1, ROBO2, ROBO3, RORA, RORB, RORC, RSAD2, RXFP1, RXFP2, RXFP3, RXRA, RXRB, RXRG, S100A1, S100A10, S100A11, S100A12, S100A13, S100A14, S100A16, S100A2, S100A3, S100A5, S100A6, S100A7, S100A7A, S100A8, S100A9, S100B, S100G, S100P, S100Z, S1PR1, S1PR2, SAA1, SAA2, SBDS, SCG2, SCGB3A1, SCT, SCTR, SDC1, SDC2, SDC3, SDC4, SECTM1, SEM1, SEMA3A, SEMA3B, SEMA3C, SEMA3D, SEMA3E, SEMA3F, SEMA3G, SEMA4A, SEMA4B, SEMA4C, SEMA4D, SEMA4F, SEMA4G, SEMA5A, SEMA5B, SEMA6A, SEMA6B, SEMA6C, SEMA6D, SEMA7A, SEMG1, SEMG2, SEPTIN7, SERPINA3, SERPIND1, SFTPA1, SFTPA2, SFTPD, SH2D1A, SH2D1B, SH3BP2, SHC1, SHC2, SHC3, SHC4, SKIC2, SLC10A2, SLC11A1, SLC22A17, SLC29A3, SLC40A1, SLIT1, SLIT2, SLPI, SLURP1, SOCS1, SOCS3, SOD1, SORT1, SOS1, SOS2, SP1, SPAG11A, SPAG11B, SPINK5, SPP1, SRC, SST, SSTR1, SSTR2, SSTR5, STAB2, STAT1, STAT3, STC1, STC2, STING1, SYK, SYTL1, TAC1, TACR1, TAFA1, TAFA2, TAFA3, TAFA4, TAFA5, TANK, TAP1, TAP2, TAPBP, TAPBPL, TBK1, TCF7L2, TCHHL1, TEC, TEK, TFR2, TFRC, TG, TGFA, TGFB1, TGFB2, TGFB3, TGFBR1, TGFBR2, TGFBR3, THBS1, THPO, THRA, THRB, TIE1, TINAGL1, TK2, TKFC, TLR1, TLR2, TLR3, TLR4, TLR7, TLR8, TMPRSS6, TMSB10, TMSB15A, TMSB15B, TMSB4X, TMSB4Y, TNC, TNF, TNFAIP3, TNFRSF10A, TNFRSF10B, TNFRSF10C, TNFRSF10D, TNFRSF11A, TNFRSF11B, TNFRSF12A, TNFRSF13B, TNFRSF13C, TNFRSF14, TNFRSF17, TNFRSF18, TNFRSF19, TNFRSF1A, TNFRSF1B, TNFRSF21, TNFRSF25, TNFRSF4, TNFRSF6B, TNFRSF8, TNFRSF9, TNFSF10, TNFSF11, TNFSF12, TNFSF13, TNFSF13B, TNFSF14, TNFSF15, TNFSF18, TNFSF4, TNFSF8, TNFSF9, TOR2A, TPM2, TPT1, TRAF3, TRH, TRHR, TRIM22, TRIM27, TRIM5, TRPC4AP, TSHB, TSHR, TSLP, TUBB3, TXK, TXLNA, TYK2, TYMP, TYROBP, UBR1, UBXN1, UCN, UCN2, UCN3, ULBP1, ULBP2, ULBP3, UMODL1, UNC93B1, UTS2, UTS2B, VAV1, VAV2, VAV3, VCAM1, VDR, VEGFA, VEGFB, VEGFC, VEGFD, VGF, VIM, VIP, VIPR1, VIPR2, VTN, WFDC2, WFIKKN1, WNT5A, XCL1, XCL2, XCR1, ZAP70, ZC3HAV1, ZC3HAV1L, ZYX

Column: Data_Sheet_1.xlsx-table_S2_DEGs-Table_S2_Difference_analysis_between_normal_and_tumor_groups_of_esophageal_cancer
Caption: Analysis Portal (ImmPort) database2, we downloaded complete gene names directly, totaling 2483 immune-related genes (**Supplementary Table 1**)  Click here for additional data file
Genes (1459): A4GNT, AANAT, ABCA12, ABCA13, ABCA6, ABCA8, ABCA9, ABI3BP, ACACB, ACAN, ACBD7, ACHE, ACRV1, ACSM1, ACSM3, ACTBL2, ACTL8, ADAM12, ADAM33, ADAM8, ADAMDEC1, ADAMTS12, ADAMTS14, ADAMTS20, ADAMTS8, ADAMTSL1, ADAMTSL3, ADCYAP1, ADH1B, ADH1C, ADHFE1, ADORA2B, AFF2, AFF3, AGMO, AGTR1, AIFM3, AIM2, AKR1C4, AKR7A3, ALB, ALDH3B2, ALDOB, ALG1L2, ALOX15, ALPI, ALPP, ALX1, AMDHD1, AMH, ANGPT2, ANGPTL1, ANGPTL3, ANGPTL7, ANK2, ANKK1, ANKLE1, ANKRD18B, ANLN, ANO5, ANXA10, ANXA13, ANXA2R, ANXA8, ANXA8L1, AOX1, APBA2, APLN, APLP1, APOA1, APOA4, APOBEC2, APOBEC3A, APOBEC3B, APOC1, APOC3, APOH, AQP4, AQP9, AR, ARHGAP11A, ARHGDIG, ARL11, ARL9, ARSI, ARTN, ASAH2, ASCL5, ASF1B, ASPA, ASPM, ATOH8, ATP12A, ATP1A2, ATP4A, ATP4B, ATP6V0D2, ATP6V1B1, ATP8A1, ATP8A2, AUNIP, AURKA, AURKB, B3GAT1, B3GNT4, B3GNT6, B4GALNT1, B4GALNT2, B4GALNT4, BAAT, BAMBI, BCAN, BCL11B, BCL2A1, BEND6, BEX1, BHLHA15, BIRC5, BIRC7, BLM, BMP8A, BMPER, BMX, BNC1, BOLL, BRCA1, BRCA2, BRDT, BRIP1, BUB1, BUB1B, C12orf56, C16orf89, C18orf54, C19orf81, C19orf84, C1QL4, C1QTNF6, C1QTNF7, C21orf58, C22orf23, C2CD4C, C3orf18, C5orf34, C5orf46, C5orf52, C6, C6orf141, C6orf15, C7, CA4, CABYR, CACNA2D2, CADM3, CALHM3, CALML3, CAMK1G, CAMK2N2, CAPN12, CAPN13, CAPN6, CAPN9, CAPNS2, CARD14, CARD9, CARNS1, CASP14, CASP5, CASQ2, CBX2, CBY2, CCBE1, CCDC110, CCDC150, CCDC154, CCDC177, CCDC74A, CCDC74B, CCDC78, CCDC87, CCKAR, CCKBR, CCL14, CCL17, CCL20, CCL23, CCL24, CCL25, CCL26, CCL3, CCL7, CCL8, CCN4, CCN5, CCNA1, CCNB1, CCNB2, CCNE1, CCNF, CCNP, CCR8, CD177, CD1B, CD274, CD300A, CD300C, CD300E, CD300LB, CD300LF, CD68, CD70, CD80, CD86, CDC20, CDC25A, CDC25C, CDC45, CDC6, CDC7, CDCA2, CDCA3, CDCA5, CDCA7, CDCA8, CDH13, CDH19, CDH2, CDH24, CDH3, CDHR1, CDHR3, CDK1, CDKN3, CDRT15, CDT1, CEL, CELA3A, CELA3B, CENPA, CENPE, CENPF, CENPH, CENPI, CENPK, CENPM, CENPW, CEP19, CEP55, CEP72, CERS3, CFAP144, CFAP251, CFAP46, CFAP91, CFHR3, CGB7, CGNL1, CHAD, CHAF1B, CHD5, CHEK1, CHEK2, CHGA, CHGB, CHI3L1, CHIA, CHIT1, CHRDL1, CHRNA1, CHRNA5, CHRNA7, CHST1, CHSY3, CIB2, CIDEA, CILP, CILP2, CIMAP3, CKAP2, CKAP2L, CKM, CKMT2, CLCA2, CLDN16, CLDN3, CLDN4, CLDN6, CLDN7, CLEC12A, CLEC2L, CLEC3B, CLEC5A, CLEC7A, CLIC6, CLPSL2, CLSPN, CLUL1, CMA1, CNGB1, CNIH2, CNKSR2, CNNM1, CNR1, CNTD1, CNTFR, CNTNAP2, COCH, COL10A1, COL11A1, COL11A2, COL22A1, COL24A1, COL27A1, COL2A1, COL4A3, COL5A3, COL7A1, COX6B2, CPA2, CPNE7, CPXM1, CREG2, CRISPLD1, CRYBB2, CSAG1, CSF2, CSMD2, CSPG5, CST1, CST2, CST4, CST6, CSTL1, CT83, CTAGE15, CTAGE4, CTHRC1, CTLA4, CTSG, CTSV, CXCL1, CXCL10, CXCL11, CXCL3, CXCL5, CXCL6, CXCL8, CXCL9, CYP1A1, CYP24A1, CYP26A1, CYP26B1, CYP27B1, CYP27C1, CYP2C8, CYP2C9, CYP4B1, DBF4B, DDIAS, DEFB126, DEFB4A, DEPDC1, DEPDC1B, DKK1, DKK2, DLEU7, DLGAP3, DLGAP5, DLL3, DLX1, DLX2, DLX4, DLX5, DLX6, DMBX1, DMC1, DMP1, DMRT3, DMRTA2, DNA2, DNAAF3, DNAH2, DNAJC12, DNER, DNMT3B, DOC2A, DPF1, DPPA2, DPT, DRC11, DSC1, DSC3, DSCC1, DSG3, DTL, DUSP10, DUSP19, DUSP2, DUSP26, DUSP9, DYNLT2B, E2F7, ECE2, ECEL1, ECRG4, ECT2, EFNA2, EGF, EGFL6, EGR4, ELOVL2, ELOVL3, EME1, EN1, EN2, ENKUR, ENTREP1, EPHX4, EPO, EPYC, ERCC6L, EREG, ERVMER34-1, ESCO2, ESM1, ESPL1, ESPN, ESRRG, ETNPPL, ETV4, EVA1A, EVX1, EXO1, F12, FAIM2, FAM107A, FAM110D, FAM111B, FAM149A, FAM171A2, FAM3B, FAM47E, FANCA, FANCB, FANCD2, FANCI, FAP, FAT2, FBN2, FBN3, FBP2, FBXL13, FBXO39, FBXO43, FCGR1A, FCGR2A, FCGR3A, FCHO1, FCRL3, FCRLB, FER1L6, FEZF1, FFAR2, FGA, FGB, FGF10, FGF11, FGF19, FGG, FIRRM, FJX1, FLVCR2, FMO1, FMO5, FNDC1, FNDC5, FOLH1, FOLR1, FOLR3, FOXC2, FOXD1, FOXE1, FOXE3, FOXI3, FOXL1, FOXL2, FOXL2NB, FOXM1, FOXP3, FOXS1, FPR2, FRMD1, FSIP2, FSTL4, FUT9, FXYD1, FXYD4, FZD10, FZD2, FZD9, GABRA3, GABRB2, GABRB3, GABRD, GABRE, GABRQ, GABRR1, GAD1, GAL3ST2, GALNT15, GALNT16, GALR2, GAS2, GAS2L3, GAST, GATA3, GATA4, GATA5, GBGT1, GBP5, GBX2, GC, GCKR, GCNT4, GCOM1, GDA, GDF7, GFRA1, GHR, GHRL, GINS1, GINS2, GINS4, GJA3, GJB4, GJB5, GJB6, GJB7, GKN1, GKN2, GLDC, GLI1, GNAO1, GNB1L, GNG7, GNGT1, GNLY, GNMT, GOLGA7B, GP2, GPC2, GPER1, GPIHBP1, GPR141, GPR15, GPR150, GPR155, GPR156, GPR158, GPR17, GPR176, GPR19, GPR3, GPR50, GPR84, GPR85, GPR87, GPRIN1, GPT, GRAP, GRB14, GREM2, GRIK5, GRIN2D, GRIN3B, GRIP2, GSC, GSDMC, GSTA2, GSTA3, GSTM1, GSTM5, GTSE1, GUCA2B, GYS2, H1-3, H1-4, H1-5, H2AC11, H2AC13, H2AC14, H2AC16, H2AC17, H2AC19, H2AC20, H2AC8, H2BC11, H2BC13, H2BC14, H2BC17, H2BC18, H2BC26, H2BC9, H2BW1, H3C1, H3C10, H3C11, H3C12, H3C2, H3C3, H3C7, H3C8, H4C11, H4C14, H4C2, H4C5, H4C6, HAP1, HAPLN3, HAVCR2, HCAR2, HCAR3, HDC, HENMT1, HEPHL1, HES2, HEY1, HHIP, HHIPL2, HIF3A, HJURP, HLX, HMCN2, HMGA2, HMGCS2, HMMR, HMSD, HOMER2, HORMAD1, HOXA1, HOXA10, HOXA11, HOXA13, HOXB7, HOXB9, HOXC10, HOXC11, HOXC12, HOXC13, HOXC6, HOXC8, HOXC9, HOXD1, HOXD10, HOXD11, HOXD13, HOXD4, HOXD8, HOXD9, HPGD, HPN, HPSE2, HRH2, HROB, HS3ST3A1, HS6ST2, HSF2BP, HSPA6, HSPB7, HTR1D, HTR2C, HTRA4, HUS1B, IBSP, ICAM5, ICOS, IDO1, IFI30, IFIT1, IFIT2, IFNG, IGF2BP1, IGF2BP3, IGFALS, IGFBP1, IGFL1, IGFL2, IGFL3, IGFL4, IL11, IL12RB2, IL13RA2, IL17C, IL19, IL1A, IL20, IL20RB, IL21R, IL23A, IL24, IL2RA, IL33R, IL36B, IL36G, IL36RN, IL37, IL40, IL4I1, ILDR1, ILDR2, INHBA, INHBE, IP6K3, IQGAP3, ISL1, ISX, ITGA2B, ITGA8, ITGAX, ITIH5, ITLN2, KCNA5, KCNB1, KCNC3, KCND2, KCNE2, KCNF1, KCNG1, KCNG3, KCNH3, KCNJ10, KCNJ11, KCNJ13, KCNJ14, KCNJ16, KCNK13, KCNK2, KCNK3, KCNK9, KCNMA1, KCNS1, KCNS3, KHDC1L, KIAA1549L, KIF11, KIF14, KIF15, KIF18A, KIF18B, KIF20A, KIF23, KIF2C, KIF4A, KIFC1, KIR2DL4, KISS1R, KIT, KL, KLC3, KLF15, KLHDC7A, KLHDC7B, KLHDC8A, KLK4, KLRG2, KNTC1, KREMEN2, KRT16, KRT17, KRT23, KRT34, KRT40, KRT6B, KRT74, KRT75, KRT80, KRT81, KRT86, KRT9, KRTAP4-1, KRTAP5-9, KYNU, LAG3, LAIR2, LAMA1, LAMC3, LAMP3, LAMP5, LBX2, LCE1C, LCE1F, LCE3D, LDB3, LDHC, LEMD1, LEPR, LGALS7, LHFPL7, LHX1, LHX2, LIF, LIFR, LILRB4, LIMD2, LIN28B, LINGO1, LIPF, LIPG, LKAAEAR1, LMO1, LMX1B, LONRF2, LOXL2, LPAR3, LRFN1, LRP8, LRRC15, LRRC2, LRRC26, LRRC31, LRRC46, LURAP1, LUZP2, LY6H, LY6K, LYLDT1, LYPD1, LYPD8, LYVE1, MAD2L1, MADCAM1, MAFA, MAGEA1, MAGEA10, MAGEA11, MAGEA3, MAGEA6, MAGEA9B, MAGEB2, MAMDC2, MAP6, MAP7D2, MAPK12, MAPK15, MAPK4, MAPK8IP2, MAPT, MASP1, MAT1A, MATK, MBOAT4, MCEMP1, MCM10, MCM2, MDFI, ME3, MEGF10, MELK, MESP2, MEST, MEX3A, MEX3B, MFAP2, MFSD2A, MICB, MICU3, MIXL1, MKI67, MKRN3, MLC1, MLIP, MME, MMP1, MMP10, MMP11, MMP12, MMP13, MMP17, MMP3, MMP9, MMRN1, MMS22L, MND1, MNDA, MOGAT3, MROH7, MS4A15, MSC, MSR1, MT1A, MT1G, MT1H, MT1M, MTBP, MTFR2, MTNR1A, MUC12, MUC16, MUC3A, MUC5AC, MUC6, MUCL1, MYBL2, MYBPHL, MYO18B, MYOC, MYOCD, MYOM2, MYOT, MYRIP, MYZAP, NAGS, NCAM1, NCAPG, NCAPH, NCF2, NCMAP, NDC80, NEB, NECAB1, NEGR1, NEIL3, NEK2, NEU4, NEURL3, NHLH1, NIPAL4, NKAIN1, NKAIN4, NKD2, NKX1-2, NKX2-3, NKX2-8, NKX3-2, NKX6-3, NLGN1, NLRP6, NME5, NMUR1, NOVA1, NOX1, NOX4, NPBWR1, NPFFR1, NPSR1, NPY, NR0B2, NR3C2, NT5DC4, NTF4, NTM, NTN3, NUDT1, NUF2, NUP62CL, NUSAP1, NWD1, NXPH4, ODAD1, ODAM, OGN, OIP5, OLFM2, OLFML2B, OLR1, ONECUT2, OR2B6, ORC1, ORC6, ORM2, OSCAR, OSM, OTX1, OXCT2, OXT, P2RY14, P2RY6, P4HA3, PACRG, PACSIN1, PADI3, PAEP, PAIP2B, PAK3, PALM2AKAP2, PALM3, PANX2, PARPBP, PBK, PBLD, PCDHB8, PCDHGB1, PCDHGB2, PCDHGC5, PCED1B, PCSK9, PDE1C, PDGFD, PDIA2, PDK4, PDZRN4, PEBP4, PEG3, PF4V1, PGA3, PGA4, PGA5, PGBD5, PGC, PGF, PGLYRP4, PGM5, PHEX, PHYHD1, PI16, PIF1, PIK3C2G, PITX2, PIWIL1, PKMYT1, PKNOX2, PLA2G1B, PLA2G2F, PLA2G4E, PLA2G7, PLAAT5, PLAC1, PLAU, PLCXD3, PLEKHG4, PLIN1, PLIN4, PLIN5, PLK1, PLK4, PLP1, PM20D1, PMAIP1, PNLDC1, PNPLA1, PNPLA7, POC1A, PODNL1, POLE2, POLQ, POLR1G, POTEE, POTEF, POU6F2, PPBP, PPP1R14C, PPP1R1A, PPP1R36, PPP1R9A, PRAC2, PRAME, PRB3, PRC1, PRDM16, PRKAA2, PRLR, PRODH, PROK2, PRR11, PRR19, PRR5-ARHGAP8, PRR5L, PRR7, PRR9, PRRG3, PRRX1, PRRX2, PRSS1, PRSS21, PRSS33, PSAPL1, PSCA, PSRC1, PTGDR2, PTGER3, PTGES, PTH2R, PTHLH, PTPRN, PTPRN2, PTTG1, PTX3, PWWP3B, PYGM, QPCT, QRFPR, RAB3B, RAB3C, RAB42, RAB9B, RAD51, RAD51AP1, RAD54L, RAET1L, RAG1, RANBP3L, RASGEF1A, RASGRF1, RBM20, RBPMS2, RDH12, RDH16, RDM1, RECQL4, RELL2, RELN, RELT, REP15, RERGL, RFX6, RFX8, RGL3, RGN, RGS1, RGS11, RGS20, RGS7, RGS7BP, RHEBL1, RHOV, RIBC2, RIC3, RIMS3, RIPPLY3, RLN2, RMI2, RNASE10, RNASE2, RNF175, RNF180, RNFT2, ROBO2, ROR1, RORC, ROS1, RPL39L, RPRM, RPS6KA6, RRM2, RSAD2, RSPO2, RTKN2, RTN4R, RTN4RL2, RUFY4, RUMY1, RUMY2, RUMY3, RUMY4, RUNX2, RUNX3, RYR1, RYR2, S100A2, S100A3, S100A7, S100A7A, S1PR5, SAA1, SAA2, SAA2-SAA4, SAA4, SACK1A, SACK1C, SAGE1, SALL4, SAMD13, SAMD15, SAPCD1, SBSPON, SCARA5, SCG3, SCGB2A1, SCGN, SCML2, SCN3A, SCN7A, SCNN1B, SCNN1G, SCRG1, SCTR, SCUBE1, SCUBE2, SDS, SEC14L5, SELE, SEMA3E, SEMA5B, SERP2, SERPINA4, SERPINA5, SERPINB4, SERPINB5, SERPINB7, SFRP4, SGCA, SH2D2A, SH2D5, SH3GL2, SHCBP1, SHISA2, SHISA3, SHISA6, SHISA8, SHOX2, SIGLEC10, SIGLEC11, SIGLEC12, SIGLEC7, SIRPB1, SIX1, SIX3, SKA1, SKA3, SLC13A5, SLC15A1, SLC16A10, SLC16A13, SLC16A7, SLC18A2, SLC1A2, SLC26A7, SLC26A9, SLC28A2, SLC28A3, SLC2A12, SLC2A4, SLC2A5, SLC2A6, SLC2A9, SLC47A1, SLC47A2, SLC4A11, SLC4A4, SLC52A1, SLC5A12, SLC5A5, SLC6A14, SLC6A2, SLC6A7, SLC7A9, SLC9A2, SLC9A4, SLCO1A2, SLCO1B3, SLCO4C1, SLITRK3, SLITRK6, SMC1B, SMCO2, SMKR1, SMTNL1, SNCB, SNX10, SORBS2, SOST, SOWAHA, SOX11, SOX14, SOX30, SP8, SPACDR, SPC24, SPC25, SPMAP2, SPOCD1, SPP1, SPRED3, SPRR2B, SPRR2D, SPRR2G, SPRR4, SPTBN4, SRL, SRRM3, SSC4D, SST, SSTR1, ST8SIA2, STC2, STEAP1B, STIL, STK31, STMN2, STRA6, STRIP2, STX1A, SUCNR1, SUGCT, SULT1B1, SULT1C2, SULT2A1, SYCE3, SYCP3, SYNE1, SYNPO2, SYPL2, SYT12, SYT14, SYT7, TAFA5, TAS2R38, TBC1D31, TBX10, TBX15, TBX18, TBX4, TCEAL2, TCF15, TCHH, TDO2, TDRD5, TERT, TEX29, TFAP2A, TFF2, TFPI2, TG, TGFB2, TGFBR3L, THY1, TICRR, TIGD3, TIGIT, TINAG, TKTL1, TLR8, TLX1, TM4SF19, TMCC2, TMED6, TMEM100, TMEM151A, TMEM169, TMEM200C, TMEM229A, TMEM252, TMEM26, TMEM278, TMEM45A, TMEM52B, TMOD1, TMPRSS11D, TMPRSS13, TMSB15A, TNF, TNFAIP6, TNFRSF11B, TNFRSF18, TNFRSF25, TNFRSF4, TNFRSF9, TNFSF11, TNFSF9, TNIP3, TNNI3, TNNT1, TNS4, TNXB, TOP2A, TP53AIP1, TP63, TP73, TPH1, TPX2, TRABD2A, TRAIP, TREH, TREM1, TREM2, TREML2, TRIB3, TRIM10, TRIM15, TRIM50, TRIM59, TRIM74, TRIP13, TROAP, TRPC4, TRPV4, TSPAN10, TTC6, TTK, TTLL10, TTLL2, TTR, TUBAL3, TUBB3, TWIST1, UBD, UBE2C, UBE2QL1, UBE2T, UCN2, UGT2B15, UHRF1, ULBP1, ULBP2, UNC5A, UTS2, VAX1, VAX2, VGLL1, VIP, VIT, VMO1, VSIG1, VSIG2, VSNL1, VWDE, WDHD1, WDR62, WDR72, WFDC12, WIF1, WIPF3, WNK4, WNT11, WNT2, WNT3, WNT3A, WNT7A, WNT7B, WSCD1, XCL1, XDH, XRCC2, YBX2, ZBP1, ZBTB16, ZBTB32, ZCWPW2, ZHX1-C8orf76, ZIC1, ZIC2, ZIC5, ZMAT1, ZNF114, ZNF385B, ZNF385C, ZNF469, ZNF471, ZNF474, ZNF483, ZNF540, ZNF556, ZNF582, ZNF626, ZNF662, ZNF695, ZNF750, ZP3, ZYG11A

Column: Data_Sheet_1.xlsx-table_S5_DEIGs-Table_S5_176_common_elements_in_DGEs_and_Immort
Caption: Analysis Portal (ImmPort) database2, we downloaded complete gene names directly, totaling 2483 immune-related genes (**Supplementary Table 1**)  Click here for additional data file
Genes (176): AGTR1, ALB, AMH, ANGPTL1, ANGPTL3, ANGPTL7, APLN, APOBEC3A, APOH, AQP9, AR, ARTN, BIRC5, BMP8A, CCL14, CCL17, CCL20, CCL23, CCL24, CCL25, CCL26, CCL3, CCL7, CCL8, CCR8, CD1B, CD70, CD86, CGB7, CHGA, CHGB, CHIT1, CLDN4, CMA1, CNTFR, CSF2, CSPG5, CST4, CTLA4, CTSG, CXCL1, CXCL10, CXCL11, CXCL3, CXCL5, CXCL6, CXCL8, CXCL9, DEFB126, DEFB4A, DKK1, EGF, EPO, EREG, ESM1, ESRRG, FAM3B, FCGR3A, FGA, FGF10, FGF11, FGF19, FPR2, GALR2, GAST, GDF7, GHR, GHRL, GKN1, GNLY, GPER1, GPR17, GREM2, HSPA6, ICOS, IDO1, IFI30, IFNG, IL11, IL12RB2, IL13RA2, IL17C, IL19, IL1A, IL20, IL20RB, IL21R, IL23A, IL24, IL2RA, IL33R, IL36B, IL36G, IL36RN, IL37, INHBA, INHBE, KIR2DL4, KL, LEPR, LIF, LIFR, MAPT, MASP1, MICB, MMP12, MMP9, MSR1, MTNR1A, MUC5AC, NOX1, NOX4, NPY, NR0B2, NR3C2, NTF4, OGN, OLR1, ORM2, OSM, OXT, PAEP, PAK3, PDGFD, PDIA2, PF4V1, PGC, PGF, PGLYRP4, PLAU, PPBP, PRLR, PROK2, PTGDR2, PTGER3, PTH2R, PTHLH, PTX3, RAET1L, RLN2, RNASE2, ROBO2, RORC, RSAD2, S100A2, S100A3, S100A7, S100A7A, SAA1, SAA2, SCTR, SEMA3E, SEMA5B, SPP1, SST, SSTR1, STC2, TG, TGFB2, TLR8, TMSB15A, TNF, TNFRSF11B, TNFRSF18, TNFRSF25, TNFRSF4, TNFRSF9, TNFSF11, TNFSF9, TUBB3, UCN2, ULBP1, ULBP2, UTS2, VIP, XCL1

Column: Data_Sheet_1.xlsx-table_S6_unvariate_Cox-Table_S6_The_univariate_Cox_regression_analysis_in_immune_genes
Caption: Analysis Portal (ImmPort) database2, we downloaded complete gene names directly, totaling 2483 immune-related genes (**Supplementary Table 1**)  Click here for additional data file
Genes (8): APLN, CCL25, ESM1, GPER1, HSPA6, OSM, S100A3, STC2

Column: Data_Sheet_1.xlsx-table_S7_LASSO_Cox-Table_S7_The_Lasso_regression_analysis_in_immune_genes; Data_Sheet_1.xlsx-table_S8_multivariate_Cox-Table_S8_The_multivariate_Cox_regression_analysis_in_immune_genes
Caption: Analysis Portal (ImmPort) database2, we downloaded complete gene names directly, totaling 2483 immune-related genes (**Supplementary Table 1**)  Click here for additional data file
Genes (6): CCL25, GPER1, HSPA6, OSM, S100A3, STC2
